Source: Rummagene, which extracts columns of genes from supplementary tables. Genes are given as human symbols even where the study used another organism, and not in the table's order.

Genes (695): AARS1, ABCE1, ABCF1, ABRACL, ACOT7, ACTA2, ACTB, ACTBL2, ACTN1, ACTN4, ACTR1A, ACTR2, ACTR3, ADH5, ADIRF, ADK, AHCY, AHNAK, AHSA1, AIFM1, AIMP2, AK1, AKAP12, AKR1A1, AKR1B1, AKR7A2, ALB, ALG2, ANP32A, ANP32B, ANPEP, ANXA1, ANXA11, ANXA2, ANXA4, ANXA5, ANXA6, ANXA7, AP2A1, AP2B1, AP3B1, APRT, ARCN1, ARF1, ARF4, ARHGAP1, ARHGDIA, ARL3, ARL6IP5, ARPC1A, ARPC1B, ARPC3, ARPC4, ARPC5, ARPC5L, ASNS, ASS1, ATIC, ATP11B, ATP1A1, ATP2A3, ATP2B2, ATP6V1B1, ATXN10, BAG2, BANF1, BASP1, BAX, BKGD, BLMH, BLVRA, BSG, BZW2, CAB39, CAD, CALR, CALU, CAMK2D, CAND1, CANX, CAP2, CAPG, CAPN1, CAPN2, CAPNS1, CAPRIN1, CAPZA1, CAPZA2, CAPZB, CARHSP1, CARS1, CAST, CAVIN1, CAVIN2, CAVIN3, CBR1, CBR3, CBS, CCDC80, CCN1, CCT3, CCT4, CCT5, CCT6A, CCT7, CCT8, CD44, CD59, CDC37, CDC42, CDK6, CFL1, CFL2, CHMP4B, CKAP4, CKB, CLIC1, CLIC4, CLIP2, CLTA, CLTB, CNDP2, CNN1, CNN2, CNN3, COL12A1, COL1A1, COL1A2, COMT, COPA, COPB1, COPB2, COPG1, CORO1B, CORO1C, CPNE1, CPNE7, CRABP2, CROCC, CRYAB, CSNK1A1, CST6, CST7, CTPS1, CTSD, CTSZ, CTTN, CUL4B, CUTA, CYB5R3, CYCS, CYFIP1, CYFIP2, DAB2, DARS1, DAZAP1, DBN1, DCTN2, DDB1, DDOST, DDT, DDX1, DDX17, DDX21, DDX3X, DDX5, DHX9, DLC1, DNAH7, DNAJB4, DPYSL2, DPYSL3, DSTN, DYNC1H1, DYNLRB1, EEF1A1, EEF1B2, EEF1D, EEF1E1, EEF1G, EEF2, EHD2, EIF1, EIF1AY, EIF2A, EIF2S3, EIF3A, EIF3B, EIF3CL, EIF3D, EIF3I, EIF4A1, EIF4A2, EIF4G1, EIF4H, EIF5, EIF5A, ELAVL1, ENAH, ENO1, ENO2, EPN2, EPPK1, EPRS1, ERH, ERP29, ESD, ESYT1, EZR, FAH, FAM114A1, FARSB, FAS, FBLIM1, FBLN1, FBLN2, FERMT2, FHL1, FHL2, FIGNL1, FKBP10, FKBP1A, FKBP3, FKBP4, FLII, FLNA, FLNB, FLNC, FSCN1, G3BP1, G3BP2, G6PD, GANAB, GART, GBE1, GBP1, GBP2, GCN1, GDI1, GDI2, GLO1, GLRX, GMFB, GNAI2, GNB1, GNG12, GNPNAT1, GOT1, GPI, GPS1, GRHPR, GRN, GSN, GSPT1, GSTM2, GSTM3, GSTO1, GSTP1, H1-3, H1-5, H2AC13, H2AC21, H2AZ1, H2BC15, H2BC26, H3-3A, HARS1, HBA1, HDGF, HEBP2, HINT1, HK1, HLA-C, HMGB1, HNRNPA0, HNRNPA1, HNRNPA2B1, HNRNPA3, HNRNPAB, HNRNPC, HNRNPD, HNRNPDL, HNRNPF, HNRNPH1, HNRNPK, HNRNPL, HNRNPM, HNRNPR, HNRNPU, HP1BP3, HPRT1, HSP90AA1, HSP90AB1, HSP90B1, HSPA5, HSPA6, HSPA8, HSPA9, HSPB6, IAH1, IARS1, IDH1, IGF2BP3, IGFBP7, ILF2, ILF3, ILK, IMPDH2, IPO5, IPO7, IQGAP1, ITGB1, JUP, KARS1, KATNAL2, KCTD12, KHDRBS1, KHSRP, KIF5B, KPNA2, KPNA4, KPNB1, KRT1, KRT10, KRT18, KRT2, KRT7, LAP3, LASP1, LDHA, LDHB, LGALS1, LGALS3, LIMA1, LMNA, LMO7, LMOD1, LRRC59, MACF1, MACROH2A1, MAF, MAP1B, MAP1LC3B2, MAP4, MAPRE1, MATR3, MC1R, MDH1, MDH2, METTL1, MIF, MRC2, MSN, MT1G, MTAP, MTHFD1, MTPN, MYBBP1A, MYH10, MYH14, MYH9, MYL6, MYO1B, MYO1C, MYOF, NACA, NANS, NAP1L1, NCALD, NDUFV2, NEB, NEDD8, NEK7, NES, NEXN, NME1, NNMT, NPAS2, NPEPPS, NPM1, NQO1, NUCB1, NUCLEOLIN, NUDC, NUTF2, OLA1, OSTC, OSTF1, P4HA1, P4HA2, P4HB, PA2G4, PABPC1, PABPC4, PACSIN2, PAFAH1B1, PAFAH1B2, PAICS, PALLD, PAPSS2, PARK7, PARP4, PARVA, PCBP1, PCMT1, PDAP1, PDCD5, PDCD6IP, PDIA4, PDIA6, PDLIM2, PDLIM4, PDLIM5, PDXK, PFDN1, PFKL, PFKP, PFN1, PFN2, PGAM1, PGD, PGK1, PGLS, PGM1, PGRMC2, PICALM, PIK3CA, PKM, PLEC, PLIN3, PLOD1, PLOD2, PLS3, PPA1, PPIA, PPIB, PPIC, PPP1CA, PPP1CB, PPP1CC, PPP1R12A, PPP2CA, PPP2R1A, PRDX1, PRDX2, PRDX4, PRDX5, PRDX6, PRKCSH, PRKDC, PRPS1, PSAP, PSMA2, PSMA4, PSMA5, PSMA6, PSMA7, PSMB2, PSMB3, PSMB4, PSMB5, PSMB6, PSMC3, PSMC4, PSMC5, PSMC6, PSMD1, PSMD11, PSMD2, PSMD3, PSME1, PSME2, PTMS, PYGB, RAB10, RAB5C, RAC1, RACK1, RALY, RANBP1, RAP1A, RAP1GDS1, RARS1, RBMX, RCN1, RCN3, RHOA, RIC8A, RNPEP, RPL10, RPL10A, RPL11, RPL12, RPL13, RPL13A, RPL14, RPL15, RPL17, RPL18, RPL18A, RPL19, RPL21, RPL22, RPL23, RPL24, RPL26, RPL27, RPL27A, RPL28, RPL29, RPL3, RPL30, RPL31, RPL32, RPL34, RPL35, RPL36, RPL36AL, RPL37A, RPL38, RPL5, RPL6, RPL7, RPL7A, RPL8, RPLP0, RPLP1, RPLP2, RPN1, RPN2, RPS10, RPS11, RPS12, RPS13, RPS14, RPS16, RPS17, RPS18, RPS19, RPS2, RPS20, RPS21, RPS23, RPS24, RPS25, RPS26, RPS27L, RPS28, RPS29, RPS3, RPS3A, RPS4X, RPS5, RPS6, RPS7, RPS8, RPS9, RPSA, RRAS, RRBP1, RSU1, RTRAF, RUVBL1, RUVBL2, S100A10, S100A11, S100A13, S100A16, S100A4, S100A6, SCFD1, SCP2, SEC13, SEC23A, SEC31A, SEPTIN7, SERBP1, SERPINB1, SERPINB6, SERPINH1, SET, SF3B1, SH3BGRL, SLC1A5, SLC2A1, SLC3A2, SND1, SNRPB, SNRPD3, SNRPE, SNTB2, SNX3, SOD1, SPARC, SPTAN1, SPTBN1, SRI, SRP14, SRP9, SRSF10, SRSF2, SRSF3, SRSF4, SRSF7, SSB, SSR1, SSR4, ST13, STAT1, STIP1, STMN1, STRAP, SUMO3, SURF4, SYNE1, SYNPO2, TAF15, TAGLN, TARDBP, TARS1, TAX1BP3, TCP1, TFG, TFRC, TGFB1I1, TGFBI, TGM2, THBS1, THY1, TIGAR, TIMP3, TJP1, TKT, TMED10, TMEM161B, TMEM43, TMOD3, TMSB4X, TNC, TNPO1, TPI1, TPM1, TPM3, TPM4, TPR, TRA2B, TRIM25, TRIM35, TSLIG3A, TSN, TTN, TUBA1A, TUBA1B, TUBB4B, TUBB6, TUBB8, TWF1, TXN, TXNDC17, TXNIP, U2AF2, UAP1, UBA1, UBC, UBE2D3, UBE2K, UBE2M, UCHL1, UGDH, UGP2, USO1, USP5, VASP, VAT1, VBP1, VCL, VCP, VIM, VPS29, VPS35, WARS1, WDR1, XPNPEP1, XPO1, XRCC6, YARS1, YBX1, YWHAB, YWHAE, YWHAG, YWHAH, YWHAQ, YWHAZ, ZMYND10, ZYX
Column: tp2015119x3.xls-Dataset2__Proteomic_results-Unnamed_1
Caption: Click here for additional data file

Paper: PMC4930119
